Paper: PMC8748898
Source: Rummagene, which extracts columns of genes from supplementary tables. Genes are given as human symbols even where the study used another organism, and not in the table's order.

Column: 41467_2021_Article_27132.nxml--Gene
Caption: looked for an enrichment of rare predicted pathogenic missense mutations in these cohorts (Table **2**)  Rare pathogenic missense mutations in exome data from various cohorts of infertile men and fertile control cohortsRBM5HUWE1RENHIST1H1DABLIM1FUSCNOT4CDC5LZNF629PCDHB1AK3
Genes (11): ABLIM1 AK3 CDC5L CNOT4 FUS H1-3 HUWE1 PCDHB1 RBM5 REN ZNF629

Column: 41467_2021_27132_MOESM4_ESM.xlsx-Supplementary_Data_1-Unnamed_3
Caption: In this study, we investigated the role of DNMs in **1**  Supplementary Data 1-13
Genes (148): ABCB9 ABCC10 ABCF3 ABLIM1 AK3 AMPD2 APC2 ARHGAP33 ASIC5 ATP1A1 ATP8A1 ATP8B4 BASP1 BHMT BTAF1 C9orf50 CCDC126 CD81 CDC42BPG CDC5L CDCA8 CDK5RAP2 CELSR2 CHST12 CHST4 CNOT4 COLGALT2 CP CRHR1 CSTF3 CWC27 CYP4F12 DEPDC7 DHX36 DNAJC2 EMILIN1 EMP1 ERG ERI3 EVC EXOSC10 F13B FBXO5 FIZ1 FLNC FNDC8 FOXF2 FUS GDAP1L1 GHRHR GPR75-ASB3 GREB1L GRIP1 H1-3 HACL2 HELZ2 HIPK3 HIVEP1 HNRNPL HOXA1 HR HTT HUWE1 IL12RB2 IL33 INO80 IQSEC1 IRAK2 ITSN2 KIAA1549L KLC1 KRT33B LEO1 LRRN2 LTBP1 MAP3K3 MAVS MCM6 MICU1 MPRIP MSH5 MTCL2 MYOF NEO1 NLRP10 NOC3L NUP210 NXT2 ODF1 OR5P3 OSBPL3 OTOA PCDHB1 PLCL1 PLEKHA1 POPDC3 PPP1R3A PPP1R7 PRDM16 PRP4K QSER1 RASAL2 RASEF RBM5 REN RNF223 RP1L1 RPA1 SDF4 SEC14L1 SENP7 SETX SIGLEC10 SIKE1 SIPA1L3 SMC2 SNED1 SORCS2 SPECC1L SPEF2 SPRING1 SRCIN1 SSH2 STARD10 STXBP2 TACC2 TAF9 TCP11L1 TDRD10 TENM2 TLN2 TMEM62 TMPPE TMPRSS11B TOPAZ1 TP53TG5 TRAF7 U2AF2 USH2A WDR17 YEATS2 ZCCHC2 ZFHX4 ZNF311 ZNF469 ZNF577 ZNF629 ZNF709

Column: 41467_2021_27132_MOESM4_ESM.xlsx-Supplementary_Data_6-Supplementary_Data_6_-_Rare_missense_pathogenic_mutations_observed_in_additional_cohorts_of_infertile_men_and_fertile_control_cohorts
Caption: In this study, we investigated the role of DNMs in **1**  Supplementary Data 1-13
Genes (143): ABCB9 ABCC10 ABCF3 ABLIM1 AK3 AMPD2 APC2 ARHGAP33 ASIC5 ATP1A1 ATP8A1 ATP8B4 BHMT BTAF1 C9orf50 CABCOCO1 CCDC126 CD81 CDC42BPG CDC5L CDCA8 CDK5RAP2 CELSR2 CHST12 CHST4 CNOT4 COLGALT2 CP CRHR1 CSTF3 CWC27 CYP4F12 DEPDC7 DHX36 DNAJC2 EMILIN1 EMP1 ERG EVC EXOSC10 F13B FBXO5 FIZ1 FLNC FNDC8 FOXF2 FUS GDAP1L1 GHRHR GPR75-ASB3 GREB1L GRIP1 H1-3 HACL2 HELZ2 HIPK3 HIVEP1 HNRNPL HOXA1 HR HTT HUWE1 IL12RB2 INO80 IQSEC1 IRAK2 ITSN2 KIAA1549L KLC1 KRT33B LEO1 LRRN2 LTBP1 MAP3K3 MAVS MCM6 MICU1 MPIG6B MPRIP MSH5 MTCL2 MYOF NEO1 NLRP10 NOC3L NUP210 ODF1 OR5P3 OSBPL3 OTOA PCDHB1 PLCL1 PLEKHA1 POPDC3 PPP1R3A PPP1R7 PRDM16 PRP4K QSER1 RASAL2 RASEF RBM5 REN RNF223 RP1L1 RPA1 SDF4 SEC14L1 SENP7 SETX SIGLEC10 SIPA1L3 SMC2 SNED1 SORCS2 SPECC1L SPEF2 SPRING1 SRCIN1 SSH2 STARD10 STXBP2 TAF9 TDRD10 TENM2 TLN2 TMEM62 TMPPE TMPRSS11B TOPAZ1 TP53TG5 TRAF7 U2AF2 USH2A WDR17 YEATS2 ZCCHC2 ZFHX4 ZNF311 ZNF469 ZNF577 ZNF629 ZNF709

Column: 41467_2021_27132_MOESM4_ESM.xlsx-Supplementary_Data_8-Supplementary_Data_8_-_List_of_primers_used_in_Sanger_Sequencing_for_all_DNMs_identified
Caption: In this study, we investigated the role of DNMs in **1**  Supplementary Data 1-13
Genes (186): ABCB9 ABCC10 ABCD2 ABCF3 ABLIM1 AGMO AK3 AMPD2 APC2 ARHGAP33 ASIC5 ATP1A1 ATP8A1 ATP8B4 BASP1 BHMT BTAF1 C9orf50 CCDC126 CCDC27 CD81 CDC42BPG CDC5L CDCA8 CDK5RAP2 CELSR2 CHST12 CHST4 CLCN6 CNGB1 CNOT4 COLGALT2 COMMD5 CP CRHR1 CSNK2A2 CWC27 CYP4F12 DHX36 DNAJC2 DOCK8 DYNC2H1 EMILIN1 EMP1 ENDOU EPHA10 ERG ERI3 EVC EXOSC10 F13B FAM149A FBXO11 FBXO5 FIZ1 FLNC FNDC8 FOXF2 FUS GDAP1L1 GHRHR GPAT4 GPR75-ASB3 GREB1L GRIP1 H1-3 HACL2 HCRTR1 HELZ HELZ2 HIVEP1 HMGCR HNRNPL HOXA1 HR HTT HUWE1 IARS1 IL12RB2 IL33 INO80 IQSEC1 IRAK2 ITSN2 KCNJ3 KIFC1 KLC1 KRT33B KTI12 LAMC3 LEO1 LRRN2 LTBP1 MAP1A MAP3K3 MAVS MCM6 MICU1 MON2 MPRIP MRPS9 MRTFA MSH5 MSL2 MTCL2 MYH3 MYOF NEO1 NLRP10 NMRK2 NOC3L NR4A3 NSD2 NUP210 ODF1 OR2AK2 OR5P3 OSBPL3 OTOA PAMR1 PANX1 PCDHB1 PLCL1 PLEKHA1 PLEKHN1 POPDC3 PPP1R3A PPP1R7 PRDM16 PRP4K RABEP2 RASAL2 RASEF RBM5 REN RNF223 RP1L1 RPA1 SDF4 SEC14L1 SENP7 SETX SF1 SIGLEC10 SIKE1 SIPA1L3 SLAMF1 SLC9A3 SMC2 SMURF2 SNED1 SNIP1 SORCS2 SPECC1L SPEF2 SPRING1 SRCIN1 SSH2 STARD10 STXBP2 TACC2 TAF9 TBC1D7 TDRD10 TENM2 TGFBR3 TLN2 TMEM62 TMPPE TMPRSS11B TOPAZ1 TP53TG5 TP63 TRAF7 U2AF2 USH2A VCAM1 WDR17 YEATS2 ZCCHC2 ZFHX4 ZNF311 ZNF469 ZNF577 ZNF629 ZNF709
